Source: Rummagene, which extracts columns of genes from supplementary tables. Genes are given as human symbols even where the study used another organism, and not in the table's order.

Genes (49): ASTE1, ETDB, ENKUR, CLXN, COL11A1, TBATA, POC1B, UBE2W, FBXW10, PLCZ1, CHRAC1, FNDC3A, ARL6IP6, CNOT1, PDGFC, SHOC1, SVIP, CXorf65, ADAM18, SEMA5B, RNF41, PCLAF, PPP4R1, NSUN4, C18orf54, SPAG16, SENP1, ALDH1L1, EFHC1, TMEM165, SHANK2, PKD1L2, LGR5, CPAP, ZSWIM3, PPM1E, AXDND1, DDX49, NIPAL2, GARIN1B, NEMP2, RAP2C, SERPINA2, MPHOSPH9, RNF32, SEL1L2, ATAD2B, ATP8B3, METAP2
Column: 12864_2018_4931_MOESM7_ESM.xlsx-79_conserved_lncRNAs-Unnamed_10
Caption: human lncRNAs and the mouse testis-specific lncRNAs identified in this study. Starting from the 160**7**  Table S7. Mouse testis-specific lncRNAs that show conservation in human. (XLSX 26 kb)

Paper: PMC6048885
